Paper: PMC3749539
Source: Rummagene, which extracts columns of genes from supplementary tables. Genes are given as human symbols even where the study used another organism, and not in the table's order.

Column: BMRI2013-810461.nxml--Unnamed_1
Caption: process that were important for stem cell differentiations and proliferation also deregulated during hepatocarcinogenesis (**Table 2**)  Genes down regulated during HBV induced hepatocellular carcinomaGeneBIDP53p21WAF1IGFBP3CASP8CDKN1A/p21DLC1FADDIGFBP1ITGB1HhipPTENRB1SMAD4SOCS1SOCS3TGFBR2CDKN2A
Genes (22): PIN1, XIAP, BCL2, BIRC5, TNFSF10, SMAD7, MCL1, TCF4, MET, CCND1, RHOA, CFLAR, SRC, TGFB1, IGF2, NFKB1, TGFA, LEF1, RAC1, FZD7, IRS1, PTK2

Column: BMRI2013-810461.nxml--Genes_Down_regulated_during_HCC; BMRI2013-810461.pdf-6-Unnamed_0
Genes (15): BID, IGFBP1, ITGB1, CDKN2A, SOCS3, RB1, FADD, TGFBR2, SMAD4, PTEN, TP53, DLC1, CASP8, SOCS1, IGFBP3

Column: BMRI2013-810461.pdf-2-KRT8
Genes (21): PIN1, RHOA, MCL1, TGFB1, LEF1, IRS1, PTK2, TNFSF10, MET, RPS5, IGF2, TCF4, FZD7, NFKB1, SMAD7, IGFBP2, MMP9, RAC1, XIAP, TGFA, ATP5PB
